Paper: PMC7802223
Source: Rummagene, which extracts columns of genes from supplementary tables. Genes are given as human symbols even where the study used another organism, and not in the table's order.

Column: 12864_2020_7335_MOESM2_ESM.xlsx-Sheet1-Symbol
Caption: regulatory network contained 301 circRNA-miRNA pairs and 51 miRNA-mRNA pairs and included 103 circRNAs, **2**  Additional file 2: Table S2. ceRNA regulatory network in rainbow trout under heat stress
Genes (409): DELE1 HDAC7 PRG4 HSPB8 AHNAK NSD3 PCYT1A ANGPTL4 PCSK5 HIVEP2 ADAMTS12 VEGFC DNAJB1 PDHX EPS15L1 GNAI2 LIMA1 CHKA TXN2 CHN2 RHOG SPDEF DDHD2 QDPR KANSL1 BRWD3 GLUL TINAGL1 TMEM33 FAM13A SMIM11 RRBP1 IGFBP4 CSDE1 CYP27B1 MKNK2 ITPK1 RGS12 CREB3L3 ETS1 MNX1 G3BP1 ASPH RPRD1B CASK BAIAP2L1 SHISA3 ST7 ANKLE2 SLC7A3 EIF4E PLK2 TPD52L2 TFRC SLC25A1 UFL1 SLC4A10 RUFY2 SLC39A3 HSPA4 PLEKHG4B ZNF205 NFE2L1 DLK2 SLC19A1 SLC6A6 PDE3A RAB43 SLC22A23 HRAS USP25 DNAJA4 ARID1A SLC43A2 PTPRS TTI1 BTC RTTN ARHGAP23 SEC23A GRINA JARID2 MINDY2 EIF5 HSPA13 ELMOD3 FBXO8 DGKB FAM174C SALL2 PLSCR2 RGMA MAFK LONRF3 GOT1 TAOK3 SIL1 A2M BLM KYNU GPATCH8 KIF1A GBF1 CREM PSIP1 STIP1 RND3 ACTR5 GARRE1 SCD MYOM3 TRPM5 RAP1GAP2 ATF3 LIPE CCT6A ALG2 ZEB2 MCL1 XPNPEP1 ARF4 NFIB ATF7 TBCB KMT2D RAB11A RASSF6 ARID5B EIF5A DDX10 SYNE2 DNAJC3 NAPEPLD PIGU TMEM101 BTN2A1 ADAMTS18 DGCR2 API5 KMT2A PER2 EWSR1 TMEM269 FKBP9 SLC5A3 IGFBP1 GCNT7 ZMYND8 CIAO2B UNC5C HELZ2 KIFC3 ANKRD12 MGAT1 TMPRSS6 CRTC1 RBP5 PRELID3B UBR5 KEL DDHD1 SPECC1L RASGRP3 SCAMP4 NUDCD2 LPL PALMD GCK USP9X LIPA HAPLN3 FAM110A USP34 BIRC6 RGL2 CYLD CIRBP RHOBTB1 ACACA USP15 USP24 NRAP FNBP1L ERAP2 TNIP1 STARD9 DUSP8 SLC30A1 PALM2AKAP2 ST3GAL1 EPAS1 DDX5 HCFC1 KIF20B SESN3 TIMM17B MIA2 NEO1 PNP HIP1 PPM1K FKBP5 SOX13 GRB7 ANO4 EVI5 RBM39 OSBPL9 FUBP3 UPF1 TMF1 DPH6 DNAJC13 SEC24A BMP1 APLP1 CDKN1B DNAJC7 RALGDS CCNT1 CEBPA ELN RUBCN PCGF3 FKBP4 GABBR2 IP6K2 MR1 PDXP FLRT3 ZP3 RND1 PCK1 PITPNC1 LONRF1 CDA ROCK2 CMIP LGALS9 QPCT LBR UBA5 IKBIP CCDC86 PPFIBP1 GCLM DNAJA1 PFKFB3 SLC7A1 TMEM86B EAF1 DNAJB11 BCOR PEX5 ETFA ZFC3H1 RILPL1 DOCK7 GRAMD1C UBL3 OGT SF3B1 BMAL1 PPIP5K1 DDX21 DLG3 USP19 TIMP2 NUGGC ARFGEF1 G6PC1 XIRP2 SEC31A SLC41A2 USP14 UBC TAPBP ZFAND5 KLHL18 MTTP ZNF574 ATF5 TRIB2 STT3B DAB2IP FRYL ACACB PPP1R9A POLDIP2 ARID1B DNAJB9 KIAA0513 CD46 HNRNPLL NFATC3 HIVEP3 BLTP3B NACC2 SRSF2 TSKU TJAP1 PIM3 IRF1 SRGAP3 BLTP2 SLF2 SLC36A4 FLI1 PFKFB2 NFX1 PPP2R5C USP53 SELENOS TEF SNX11 HERC3 HSPA9 AP3D1 VAPA SACS HMGB3 SDF2L1 RALGAPA2 PMP22 ZDHHC3 PGBD4 EHMT1 GPCPD1 BRINP3 ATP6V0A2 PLEKHM1 CCT8 CSMD1 PIK3R1 RHOBTB2 SLC1A3 CASP8AP2 RDH8 SOCS2 EEF1E1 AGPAT4 STK38L PABIR1 RABGEF1 POLD3 IRAG1 STEAP1 PANX1 NCOA4 ELL BCL2L1 KLF9 USP2 EIF4G1 PTGES3 UBTF POLR2M AGL TP53BP2 IFRD1 BCAP29 NCOR1 MYO1B SLC37A3 PPP1R15B CREBRF THRAP3 NR1D2 NHERF1 KDM3B HSPA2 FASN MTHFD2 KMT5C SEL1L SLC2A13 CYP2A13 PHLDB2 CELF1 SLC1A5 PTBP1 A1CF C1orf116 SKIL HSPD1 ATP2A2 NLRC3 MCF2L EZH1 PANK1 ZBTB21 CPNE1 SQLE FTCD FBXO28 SLC25A22 IDO2 ANK3 SERPINH1 ITPR3 APOB BAG3 ULK1 DST CCDC88C FA2H MANF RETREG3 UBAP2

Column: 12864_2020_7335_MOESM1_ESM.xlsx-DEmRNA-Symbol
Caption: A total of 4**1**  Additional file 1: Table S1. DEcircRNAs, DEmiRNAs and DEmRNAs in rainbow trout under heat stress
Genes (719): CREM PDE3A HIP1 CCN4 MTRR ANK3 THRAP3 HSPA4 SPTAN1 A2M SYNE2 GRINA MISP3 H1-2 CPT1A BLM GCDH TJAP1 UBAP2 CASK IFITM5 HSPA2 DCAF6 CTRB1 KANSL1 GCLM RILPL1 PSMA6 WAS GCK IGFBP1 KMT2E C4A DBF4 RNF34 TFCP2L1 ATP6V0A2 AQP9 HMG20B TEF SMPD1 RHOBTB1 DDX5 EZH1 UBTF RND3 GRB7 ISCA2 VEGFC PBX1 EWSR1 KIAA0513 TAPBP KMT5C TUBB4B TRIM69 ZPR1 PIK3R1 PHLDB2 ZP4 API5 FAM110A G3BP1 QDPR RHOG LMTK2 GUCY2C ALPL RGMA ACACB RABGEF1 TSC22D1 EIF5A DAB2IP ANKRD12 PITPNC1 GADD45B BRINP3 CARD10 ATF7 DNAJB9 PDXP ASPH NCDN TRPM5 NR1D2 RNF19A CSMD1 GADD45G DYNLT4 SALL2 ATP2A2 PABPC4 HSPB8 POLDIP2 PPP1R1B CDC14A RAB11A SNX25 PTPRS CIAO2B HMGCS1 PALM2AKAP2 ZBTB21 JUN SLC7A3 DDIT3 DNAJC13 RTTN RGS3 CDH1 EHMT1 BEGAIN NRDC PPIP5K1 KMT2D APOB TXN2 BCOR NOTCH2 CDA PTPRJ HIVEP2 KLF15 SACS PANK1 SLC6A15 DUT KMT2A FOS RETREG3 NFATC3 SOX13 PPM1K STEAP4 NACC2 PLOD3 TP53BP2 LBR ZP3 MIA3 PTGES3 SAMD9 PPFIBP1 LIPA RGL2 FKBP5 SEC31A PCSK5 CSDE1 ELAVL1 NFIB MR1 NTN1 PLA2G3 USP19 IL17RC FRYL EPAS1 LIPE HSPD1 SLC6A6 DDX10 UGP2 CIRBP SLC2A13 MYOM3 ETS1 UPP2 LPL DUSP1 NCOA4 GAB1 UBXN2A CRTC1 EPS15L1 PPP1R9A FASN TMEM101 ARID1A MCF2L EIF4E TMPRSS6 CCDC88C SF3B1 CASP8AP2 NUDCD2 GOT1 SLC39A3 ZNF362 IFI44L HDAC7 RUFY2 BMP1 ZFAND5 CPA1 HNRNPH2 GCNT7 KAT8 DNAJC7 EAF1 SLC36A4 HSPA4L TMEM33 FAM174C SAFB2 MANF CYP27B1 TPD52L2 SPECC1L TTR USP24 RPRD1B EIF2B1 TCIM TACR1 ROCK2 PCK1 GRAMD1C ZMYND8 ID1 UBE2J1 GOLGB1 HNRNPUL2 SERPINH1 SPTBN1 FKBP9 G6PC1 ANGPTL4 DDHD1 ZMYND19 DRAM2 P4HA2 ETFA LIPT1 KLHL18 NRAP GARRE1 AKAP9 PRELID3B PANX1 NUCKS1 ARFGEF1 SLC43A2 IGFBP4 BCL9 KLF9 FLRT3 SNX11 PIPOX BTG1 PNP GNG12 VWA1 MTTP SLC25A1 FAM13A AGT ELN KIAA1549 ZNF574 AJUBA SAT1 CMIP ACTN4 ZNF518A PER2 IRF8 BRWD3 TRIM25 HIVEP3 STK38L XPO1 SESN3 EDNRB MMP2 SLC4A10 RFX7 TINAGL1 YBX1 USP34 HERC3 USP53 RRBP1 IGFBP5 COBLL1 CYP2A13 PARP10 TRIB2 NLRC3 PLCL2 BRCA2 P4HA1 TNIP1 MAP1S HNRNPLL H2AC21 UNC5C RBM38 CHN2 NUGGC DNAJC3 ZHX1 IFIT5 SELENOS BAIAP2L1 TBCB EIF5 OSBPL9 EIF4B BAZ2B GABBR2 QPCT C3 UBA5 EP400 MOB4 PPOX FAM20A RAP1GAP2 PCK2 CES2 ELL MIA2 TJP3 NT5C2 TMEM263 HDGFL2 POLR2M L3MBTL3 RELA CEL NCOR1 PFKL JARID2 DNAJB11 PLXNB1 PHF20 XPNPEP2 CD46 CRY1 OCIAD2 SOCS2 PLEKHM1 ATRN CYP7A1 DDX21 RHOBTB2 RUBCN BHLHA15 SDF2L1 SLC30A1 CELF1 TRIM21 ACTR6 ANKLE2 MARK2 LDAH SLC25A3 FNBP1L USP9X PTBP1 TFG BIRC6 CYP24A1 ITPK1 HP TNFRSF6B CSNK2A1 PSIP1 RASGRP3 E2F4 ULK1 TUSC2 HAO2 SLC41A2 PGBD4 COL1A1 CREBRF LGALS9 PHPT1 FUBP3 WDHD1 PIK3C2B COLEC12 PLSCR2 ATF3 BTN2A1 NFKBIA AP3D1 SQLE NFX1 ITIH5 KDM3B TMEM269 PFKFB3 PEX5 CCT7 USP2 PRG4 HELZ2 MFAP4 CFH ZFC3H1 TIFA TTI1 SGK3 THBS1 PLIN2 HIVEP1 KIF20B HYAL2 GIMAP4 STIP1 ANO4 PLK2 CCT6A CSAD DNAJB1 HERC6 SLC37A3 TMC6 AHNAK MGAT1 CFB INHBA SMIM11 ARHGAP23 DNAJB4 GPAM ALG2 RDH13 PALMD DDHD2 SAMD9L TMEM86B TOP2A A1CF GNPDA2 COX4I1 LIMA1 OGT MGAT2 DGCR2 RDH8 IRF1 HCFC1 BLTP2 HRAS TCP1 CYP8B1 ACSL6 DLK2 ITPR3 HNRNPDL RBP5 HPSE SECISBP2 ARHGAP12 FAIM2 FRZB KDM2B ANGPTL3 UFL1 MCL1 CPNE3 PARP9 GSTP1 UBR5 ABCF2 PSAT1 BLTP3B PABIR1 KEL MPRIP UPF1 DERL2 BTC SLC22A23 FBXO8 NIPAL4 PPP2R5C DST DGKB CCT8 NHERF1 EVI5 PIM3 ANGPTL1 GBF1 PREB GPATCH8 CCT2 PFKFB2 ZNF646 EEF1E1 GSTA2 DNAJA1 BCL2L1 PSME2 RANBP2 HK1 FLI1 DPH6 SRSF7 MYO1B SLC4A3 CIDEC VAV2 HNMT MKNK2 H2AZ1 PRUNE2 NADSYN1 PHF12 COX6B1 CNOT3 RBM39 RALGDS SGTA CHKA CYTH1 CKAP2 BCAP29 AGPAT4 HLF PPP1R15B LONRF3 DNMT3A ARID5B KIF1A ZNF205 CDK5RAP3 ZNF592 LPIN1 HNRNPA1 NIPSNAP3A ABCA1 ELMOD3 ELK1 GNAI2 ADAMTS12 ARID1B SPRY2 HSPA9 LONRF1 UBC CEBPA AHSG DLG3 TPD52L1 ATF5 SIL1 BAG3 SFXN2 CPNE1 RGS12 SLC1A3 INTS2 SLC19A1 IFI44 ARF4 XPNPEP1 NSD3 SRSF2 FBXO28 SCD SDC4 CCDC86 SLC7A1 VAPA SEC61G ACACA ZFAND6 ITIH3 SHISA3 ST3GAL1 SORBS1 SOAT1 TFRC NAPEPLD GMCL1 ABCC4 SLF2 DNAJC1 SLC25A22 ZNF384 SLC1A5 ST7 CREB3L3 RND1 DNAJA4 CHD2 FGA C1orf116 PLA2G12B STRBP DUSP8 NFE2L1 EXOSC2 ACTR5 UBP1 TRRAP PCYT1A ADAMTS18 MON1B XIRP2 TIMM17B GLUL SSR1 TAOK3 PCF11 TBC1D10A AKR1D1 MPST PLEKHG4B KDM5A STT3B ATP6V0A1 TMF1 IDO2 ERAP2 SKIL CLU BMAL1 RALGAPA2 FKBP4 OXCT1 SOAT2 EBP AGL SLC5A3 IP6K2 NEO1 EIF4G1 ULK2 PIGU CLCN5 MAFK INO80C RFLNA SPDEF CCT5 AKAP11 SEC23A TIMP2 PDHX STAT1 FA2H MTHFD2 KIFC3 CCNT1 IPO8 SEL1L SLC8A2 GBP1 DELE1 FBXL3 APLP1 PCGF3 ARL4A SLC13A5 GGH HAPLN3 ERMP1 BNIP3 ANKRD9 SEC24A PLOD1 SCAMP4 MINDY2 ITIH4 HSPA13 DOP1B KYNU MASP1 MTG2 AP2A1 IRAG1 DOCK7 PMP22 CKAP5 GNA11 UBL3 RAB43 IKBIP TSKU SFMBT2 DENND6B GCN1 FTCD STEAP1 SLC35E4 USP15 CDKN1B RASSF6 USP25 PKP1 NFE2L2 ZFAND2B MAPK9 ZEB2 UQCRH MGA ZDHHC3 MNX1 USP14 HMGB3 IFITM3 FDFT1 SRGAP3 FSTL1 IFRD1 GPCPD1 WDR36 POLD3 CYLD PDIA6 STARD9
